Paper: PMC3583219
Source: Rummagene, which extracts columns of genes from supplementary tables. Genes are given as human symbols even where the study used another organism, and not in the table's order.

Column: 1471-2164-13-250-S2.xls-Day_1-Human_Ensembl_Gene_ID
Caption: genes and exons were converted to their human Ensembl orthologs prior to analysis ( **Additional file 2**)  Additional file 2 Table S2.Differentially Expressed Genes. This file contains a list of the significantly differentially expressed (FDR < 0.05) genes at each comparison and their human orthologs, when available  Click here for file
Genes (208): ABCA13 ACSM3 ACTG2 ADAMDEC1 ADGRA3 ADGRB2 ADGRV1 ADM ADRB3 AGBL4 AK9 AKNAD1 ALAS2 ALDH1L2 AMN ANKRD24 APOLD1 AQP1 ASB16 ASB4 ATP12A ATP1A3 B4GALNT1 BATF2 BDKRB1 BEST1 BEX5 BRINP1 C1QL3 CABP4 CACNA2D1 CCDC159 CCDC73 CCL24 CD300LG CECR2 CEMIP CES5A CIB3 CIBAR2 CNGA3 COL5A3 COL8A2 CPXM2 CRABP2 CRACDL CRYGS CSTB CTSG CTXN3 CXCL5 CXCL8 DDR1 DENND2A DGAT2L6 DGLUCY DIPK1B DMRTA1 DRC11 DRC2 DUSP4 DYRK3 EDIL3 EPB42 EPHX2 ESRP1 ESYT3 FBN1 FLT3 FMR1NB FXYD3 GALP GATA6 GP5 GPNMB GRIA3 HAL HAO1 HAS1 HECTD2 HOOK1 HOXC9 HPD HPDL HS3ST2 HSPA4L IFNK IGF2BP1 INSYN1 IRAG1 ITPKA JSRP1 KATNAL2 KCNF1 KDR KIF3A KLRG1 KRT222 KRT71 KRT72 LIPM LRRC17 LTBP4 LTF LY6D LY6G6C LY6G6F LYNX1 MAB21L3 MAMDC2 MARCHF10 MDH1B MPHOSPH6 MRGPRF MXRA7 MYH14 MYLK MYOM3 NEK11 NMNAT2 NRIP3 NUTM1 NYAP1 OLFM4 OLIG2 PALLD PCDHA5 PDE5A PDK4 PIP4P2 PIWIL2 PKNOX2 PLD6 PLS1 PMP22 PNPLA1 POLE2 PPBP PRG3 PRG4 PROCR PROKR2 PROZ PRPH PRSS1 PRSS12 PSD2 PSMC3IP PTPN13 PTPN14 PYROXD2 RAMP3 RBP4 RNF207 RPL22L1 SANBR SCD5 SCML2 SEC14L5 SERPINB2 SERPINB4 SFR1 SH3TC2 SLAMF8 SLC10A6 SLC12A3 SLC14A1 SLC26A3 SLC35D3 SLC4A5 SLC5A11 SLC6A5 SNCB SOX8 SPP1 SRMS ST8SIA5 STX1A STXBP1 STXBP4 STYK1 SYNPO2 TDRD9 TECTB TENT5B TFAP2C TFF2 TGM7 THBS2 THSD7B TLE6 TM6SF2 TMEM176A TMEM177 TNFRSF11A TRIM31 TRIM58 TSPYL5 TUFT1 ULBP3 UNC5B VWA2 XCL2 ZDHHC15 ZNF521 ZNF532 ZNF891 ZP2

Column: 1471-2164-13-250-S2.xls-Day_2-Human_Ensembl_Gene_ID
Genes (311): AADAT ABCA9 ABCC2 ACHE ACKR2 ACKR4 ADAM11 ADGRA3 ADGRB2 ADGRD1 ADGRF3 ADRB1 ADRB3 AGBL4 AKAP19 ALG13 AMPD1 AMZ1 ANPEP APOE APOL2 AREG ARSJ ASIC3 ASZ1 ATP12A BBS5 BCAS1 BMERB1 BRINP1 C18orf54 C1S CACNA1F CACNA2D1 CALY CARMIL3 CCDC126 CCDC141 CCDC159 CCDC70 CCDC74A CCNE2 CCT6B CD200 CD5L CD69 CDH15 CDHR3 CDK18 CENPK CFAP141 CFAP184 CFAP44 CFAP54 CFAP58 CFAP68 CFAP96 CITED4 CNTLN COL1A1 COL1A2 COL26A1 COL3A1 COL4A2 COL5A2 COL5A3 COX6A2 CPA3 CTDSPL CTLA4 CTXN3 CXCL8 CYP39A1 DCLRE1A DCN DCUN1D4 DDR1 DGKH DGLUCY DMRTA1 DNAH12 DNAI7 DNAJB14 DNAJC12 DNAL1 DPP6 DPYSL5 DRC3 EDAR EFCAB7 EFHD1 EVC2 EXOC3L4 FAM216B FBLN5 FBN1 FBP1 FCER1A FCRL4 FGFR2 FHDC1 FKBP10 FKBP14 FLT3 FMR1NB FOXJ1 FRMD7 FRZB GALNT16 GBP6 GCNT3 GCNT4 GEN1 GFPT2 GFRA3 GHSR GLP1R GMFB GPR52 GREB1L GUCY1A1 GUF1 HAAO HAL HEBP1 HOMER2 HOOK1 HOXA9 HS3ST2 HSPA6 HTR1B ICAM5 IGFBP3 IGSF10 IL23R IRAG1 ISL2 KCNAB1 KCNJ10 KIAA1586 KIF17 KIF5A KMO KRABD4 KRT25 KRT27 KRT71 LCORL LIPJ LOXL4 LRRC34 LRRN3 LRTM3 LTBP4 LYNX1 MAMDC2 MARCHF10 MASP2 MCMDC2 ME1 METTL21C MFAP5 MGAT3 MICB MICU3 MISO1 MOG MPZL3 MSANTD3 MSH4 MTAP MTMR7 MXRA7 MYH14 MYLK3 MYO18B MYRFL NEUROD4 NID1 NMNAT2 NOXRED1 NRCAM NRG2 NRIP3 NUDT11 ODAD4 OIP5 OLFML2A OLIG1 OMG OOEP OTUD6B P3H2 PADI3 PCOLCE2 PDE4C PDGFC PDK4 PDLIM1 PDZD4 PDZRN3 PEG3 PIGR PIK3C2A PKNOX2 PLEKHG7 PNLDC1 PNPLA1 PPP1R3C PRDM7 PRG3 PRICKLE2 PROZ PRR9 PRSS1 PRSS12 PRTG PSD2 PTBP2 PTGDS PTGS1 PTX3 PYROXD2 RAB18 RAB3C RADX RASL10A RGS11 RNF112 RNF183 RNF207 RPH3A RPL10L RPS4X RYR3 SAXO4 SCAI SCP2D1 SELENOI SEMA5B SEPSECS SEPTIN10 SH2D6 SH3RF2 SHBG SHE SHROOM1 SLAMF8 SLC12A3 SLC12A8 SLC16A4 SLC23A1 SLC24A5 SLC26A3 SLC29A4 SLC39A10 SLC4A1 SLC5A7 SLC6A15 SLC6A2 SNX16 SNX4 SPARC SPP1 SPX STARD6 SULT6B1 TBC1D32 TBX19 TDRD6 TDRD9 TEK THBS1 THBS2 TKTL2 TM6SF2 TMEM38B TMEM67 TMPRSS2 TMTC3 TRPC1 TSKU TSPAN1 TTLL1 TWF1 ULBP3 UQCRC2 USH2A USP53 VEPH1 VN1R2 VSIG4 WDR27 WSCD2 ZBED8 ZC2HC1B ZC3H12B ZFP30 ZGRF1 ZNF157 ZNF165 ZNF283 ZNF423 ZNF43 ZNF684 ZNF704 ZNF717 ZNF750 ZNF782 ZNF891 ZSCAN23

Column: 1471-2164-13-250-S2.xls-Day_7-Human_Ensembl_Gene_ID
Genes (1071): AASDH ABCA1 ABCA6 ABCC5 ABCC9 ABHD17B ABHD18 ACADM ACKR4 ACOT11 ACOT12 ACOX2 ACSL3 ACSM3 ACSS3 ACTL8 ACTR2 ACTR6 ADAMTS1 ADAMTS18 ADGRA3 ADGRB2 ADGRF3 ADGRV1 AFG1L AGL AHI1 AHRR AK6 AKAP19 AKAP5 ALAS2 ALG10B ALG13 ALG6 ALOX15 ALOX5 AMN1 AMY2B ANAPC4 ANGPTL1 ANGPTL2 ANGPTL7 ANKRD26 ANKRD31 ANKRD6 ANKRD61 AP1AR APOBEC2 AQP9 ARAP2 ARFIP1 ARHGAP29 ARHGAP5 ARHGEF28 ARL13A ARL5B ARMC1 ARMCX3 ARSK ART1 AS3MT ASB11 ASB14 ASB2 ASPNAT ASTL ASZ1 ATAD1 ATAD2B ATAD5 ATL2 ATP10B ATP11C ATP13A3 ATP13A5 ATP2C2 ATP5MG ATP6V1B1 ATP8A1 ATP8B4 ATR B3GNT2 B3GNT8 BAMBI BARD1 BBOF1 BBS10 BBS12 BBS5 BBS7 BCAS2 BCL2 BCLAF3 BCO2 BDKRB1 BDP1 BEND6 BEX5 BGN BKGD BLOC1S6 BMPR1A BORA BPIFB4 BRCA2 BRIP1 BROX BTAF1 BTLA BUB1B C16orf86 C18orf54 C1QL3 C1QTNF1 C5orf22 C5orf34 C6orf132 CABP1 CABYR CACNA2D1 CADM3 CADPS2 CAGE1 CAMK1 CAMP CAPN6 CASP8AP2 CBLN3 CC2D2B CCDC126 CCDC141 CCDC146 CCDC150 CCDC171 CCDC184 CCDC191 CCDC30 CCDC34 CCDC38 CCDC68 CCDC74A CCL19 CCL22 CCL24 CCN3 CCNB1IP1 CCNC CCNE2 CCNG1 CCNJ CCNT2 CCP110 CCT6A CD163L1 CD226 CD274 CD300E CD38 CD69 CD93 CDC25C CDC27 CDC37L1 CDC40 CDC42BPA CDC42EP1 CDC7 CDK1 CDK7 CDKAL1 CDKN1C CEBPE CEBPZ CECR2 CELA2A CELF3 CEMIP CENPE CENPF CENPI CENPQ CENPU CEP135 CEP152 CEP290 CEP295 CEP70 CEP76 CEP97 CERKL CES2 CFAP44 CFAP54 CFAP58 CFI CGAS CGRRF1 CHIC1 CHM CHRM1 CHRNA2 CHRNB4 CIP2A CLHC1 CLK4 CLMN CLU CMTM4 CMYA5 CNGA1 COG6 COL1A1 COL1A2 COL5A3 COLEC12 COLQ COMMD8 COQ10B COQ3 CP CPA3 CPAP CPB2 CRABP1 CRABP2 CRLS1 CRTAC1 CRTAP CRYAB CRYZ CSTB CTLA4 CTXN1 CTXN3 CUEDC1 CUL2 CUL4B CWF19L2 CXCL5 CYB5R2 DAB2 DBT DCAF17 DCLRE1A DCLRE1C DCPH1 DCSTAMP DCUN1D1 DDC DDIAS DENND2C DEPDC1 DGAT2L6 DGKI DIPK1B DIRAS3 DIS3 DLD DLG1 DLGAP5 DMRTA1 DNA2 DNAH12 DNAH7 DNAI4 DNAJA2 DNAJB14 DNAJB4 DNAJC13 DNAJC24 DNAJC9 DNASE1L3 DNM3 DNMT3L DPP8 DPY19L4 DRAM2 DRC1 DTWD1 DUS4L DUSP19 DYNLT3 DZIP3 ECT2 EDEM3 EFCAB5 EFCAB7 EFCAB8 EFNA4 EIF4A2 EIF5A2 EMP2 ENAH ENAM ENHO EPB41L4A EPCAM ERCC6L ERGIC2 ERI2 ERP27 ESCO1 ESCO2 ESF1 ETAA1 EVC2 EVI2A EVPL EXO5 EXOC1 EXOC3L4 EXOC6 EXOSC9 FABP6 FABP7 FAM107A FAM111B FAM170A FAM171A2 FAM171B FAM184A FAM204A FAM227B FAM228B FAM3B FANCL FASTKD1 FBN1 FBP1 FBXL22 FGF12 FGFR1OP2 FGL1 FILIP1 FKBP14 FKTN FLACC1 FMR1NB FNBP1L FNIP1 FOSB FOXB1 FRA10AC1 FRRS1 FXR1 G2E3 GALNT16 GAS2 GATA1 GBP1 GBP4 GBP5 GCC2 GCNA GCNT3 GCNT7 GDPD1 GEN1 GFI1B GGCT GHSR GIN1 GJA10 GMCL1 GMFB GNAI1 GNAT2 GNG12 GNPDA2 GORAB GOSR1 GPN1 GPN3 GPR15 GPR155 GPR4 GPR83 GPR87 GPRIN1 GPT GRAMD1C GRIA3 GRIK3 GRIN2D GRIN3A GSDME GSKIP GTF2H3 GTF3C3 GTPBP10 GUF1 GXYLT1 GZMA HACD4 HACE1 HAL HAUS2 HAUS6 HBB HBS1L HCFC2 HELB HELLS HERC4 HERC6 HES2 HESX1 HGF HLTF HMGN4 HMMR HNF1A HNMT HNRNPA3 HNRNPLL HOMER2 HOOK1 HS3ST2 HSD17B13 HSD17B7 HSDL2 HSPA13 HSPB6 HSPH1 HTR3E IBTK ICOS IER3IP1 IFI44 IFI44L IFIT5 IFT38 IFT74 IFT80 IFT88 IGF2BP2 IGIP IHO1 IL12B IL18 IL22RA2 ILDR1 IMPG2 INHBA INSYN1 INTS2 INTS6L IQCB1 IRAG1 ITGA2 ITGA7 ITIH5 ITPKA JRKL KBTBD8 KCNAB1 KCNH8 KCNJ10 KCNJ13 KCNRG KCTD15 KGD4 KIAA1586 KIF11 KIF17 KIF18A KIF27 KIF3A KIT KLHDC1 KLHL1 KLHL29 KLHL7 KLHL8 KLHL9 KLK1 KLRD1 KLRK1 KMO KNL1 KNTC1 KPNA5 KRABD4 KRIT1 KRR1 KRT23 KYNU LACC1 LACTB2 LARS1 LEKR1 LGI3 LIN9 LMOD3 LMTK3 LONRF2 LPAR6 LRPPRC LRRC18 LRRC23 LRRC34 LRRC40 LRRC63 LRRC72 LRRCC1 LRTM3 LSMEM1 LTBP4 LTF LTN1 LTV1 LY6G6C LY6G6F LY75 LYNX1 LYPLAL1 LYSET LYSMD3 MAEL MAG MAGI2 MAK MANSC1 MANSC4 MAP3K7 MAP4K5 MARCHF10 MARVELD2 MASP2 MASTL MATR3 MCC MCF2L2 MCFD2 MCM10 MCM8 MCMDC2 MDFIC MDH1B MELK METTL18 METTL4 MFN1 MGAT3 MICB MIER1 MIER3 MIGA1 MIS18BP1 MLH3 MMRN1 MOB4 MORC3 MOSPD1 MOSPD2 MPHOSPH10 MPHOSPH6 MPHOSPH9 MPIG6B MPP7 MPZL3 MRPL37 MRPL47 MRPS17 MS4A14 MS4A2 MSANTD4 MSH2 MSS51 MTERF2 MTF2 MTMR7 MYBL1 MYH10 MYH3 MYNN MZT1 NAA15 NAA16 NAA25 NAE1 NAMPT NCAM2 NCAPG NCKAP1 NDC1 NEB NEDD1 NEDD4 NEIL3 NEMF NGEF NICOL1 NIP7 NMD3 NME8 NMNAT2 NOC3L NODAL NOL8 NOPCHAP1 NOS2 NR1I2 NR1I3 NR2C1 NR2E1 NRCAM NRG2 NRN1L NSUN3 NT5C3A NT5E NUDCD1 NUDT12 NUDT13 NUF2 NUFIP2 NUP43 NUP54 ODAD4 ODF2L ODR4 OLIG1 OLIG2 OMA1 OMG OR11A1 OR1D2 ORC2 ORC4 ORC5 OSBPL11 OSGEPL1 OSTM1 OSTN OTUD6B OXR1 P2RY12 P3H2 PADI3 PALLD PALS2 PARD6G PARPBP PBK PCM1 PCNX4 PDCD10 PDE6C PDGFRB PDHA2 PDLIM1 PFN4 PGCKA1 PGLYRP1 PGLYRP4 PGM2L1 PHTF2 PIBF1 PIGK PIK3C2A PIK3C3 PITX2 PKD2 PKD2L2 PKN2 PLA2G10 PLA2G4A PLA2R1 PLAG1 PLCB1 PLCL1 PLK4 PLLP PLN PLRG1 PMS1 PNPLA1 PNPLA8 PNPT1 POLI POLK POLQ POT1 POU2AF3 PPIC PPIP5K2 PPM1K PPP1R9A PPP4R2 PPWD1 PRDM7 PRELID3B PREPL PRG3 PRG4 PRKCG PRKCI PRKRA PROC PROK2 PROZ PRPF38A PRPF39 PRSS1 PSMA2 PSMC6 PSME4 PTGR2 PTPN13 PTPRK PUS7L PYROXD1 QRSL1 RAB18 RAB34 RAD17 RADX RAMP3 RANBP17 RANBP6 RAPGEF4 RARRES1 RARS1 RASA2 RASL11B RBAK RBBP8 RBM43 RBPMS RBPMS2 RECQL REST REV3L RGS1 RGS13 RGS17 RGS20 RIC3 RICTOR RIGI RIT1 RLF RMDN2 RMI1 RMND1 RMP64 RNASE10 RNASE2 RND3 RNFT1 RNFT2 ROBO4 RPAP3 RPGRIP1 RPGRIP1L RPH3A RPL5 RSPO1 RTKN2 RUFY2 S100A5 SAAL1 SAMD3 SAMD8 SAMTOR SANBR SAR1B SBNO1 SCARA3 SCLT1 SCN1B SCN3A SCOC SEC16B SELE SELENOI SELP SEMA3C SENP7 SEPSECS SEPTIN10 SERINC1 SERPINB4 SERPINI1 SESTD1 SET SETDB2 SETMAR SEZ6L2 SFRP5 SFXN5 SGCB SGCE SGK3 SGO2 SH3RF3 SHANK2 SHCBP1 SHE SINHCAF SKP2 SLC10A1 SLC15A1 SLC16A10 SLC16A2 SLC16A4 SLC24A2 SLC24A5 SLC25A27 SLC25A36 SLC26A8 SLC29A4 SLC30A6 SLC30A9 SLC35A1 SLC35A3 SLC35F5 SLC38A6 SLC39A10 SLC39A8 SLC3A1 SLC5A11 SLC6A12 SLC6A15 SLC6A16 SLC6A2 SLC7A11 SLF1 SLF2 SLIT3 SMAD9 SMARCA1 SMC2 SMC3 SMC4 SMC5 SMPD3 SNCG SNX14 SNX16 SOCS4 SOD3 SP100 SPAG4 SPAM1 SPARC SPATA46 SPC25 SPDL1 SPDYA SPMIP4 SPON2 SRBD1 SRFBP1 SSB SSX2IP ST8SIA5 STAM2 STAP1 STEAP2 STK26 STK3 STRN3 STXBP3 STYK1 SUCO SUV39H2 SWT1 SYCP1 SYCP2 SYNC TAC3 TAF13 TAF1A TAF1D TAF5 TASP1 TATDN1 TBC1D12 TBC1D15 TBC1D19 TBC1D31 TBC1D8B TBK1 TCAIM TDRD6 TDRD9 TEFM TEK TEX12 TFB2M TFEC TGDS TGFBR1 TGM2 THAP12 THAP5 THAP6 THBS2 THEMIS THOC1 THOC7 TIAM2 TIMCC TINAGL1 TKTL2 TLDC2 TLR3 TMCO2 TMED6 TMEM126B TMEM161B TMEM168 TMEM176B TMEM220 TMEM232 TMEM267 TMEM41B TMEM52 TMPRSS2 TMPRSS3 TMPRSS9 TMTC3 TNFRSF9 TNFSF10 TOGARAM1 TOP2A TOP6BL TRAPPC13 TRAPPC2 TRAPPC6B TRAT1 TREML1 TRIM15 TRIM23 TRIM5 TRIM58 TRIM59 TRMT11 TRMT13 TRMT5 TRPM7 TSPAN13 TSPAN7 TTC14 TTC16 TTC21B TTC33 TTK TTLL11 TUBA1C TUBE1 TUFT1 TWF1 TXLNB TXN2 TXNDC16 TXNDC2 TXNDC9 TYW3 TYW5 UACA UBA6 UBXN2A UFL1 UFM1 ULBP3 UPF3B UQCRC2 USP13 USP15 USP16 USP33 USP47 UTP15 UTP20 UTP6 UTS2 VEPH1 VIPR1 VN1R2 VPS45 VPS50 VPS54 WASHC4 WDHD1 WDR19 WDR5B WDR75 WDR87 WIPF3 WNT8B WRN XPO1 XRCC4 YES1 YOD1 YTHDC2 ZBED5 ZBED8 ZBTB25 ZBTB26 ZBTB35 ZBTB6 ZC2HC1A ZC3H12B ZC3H15 ZC3HAV1L ZCCHC10 ZCWPW1 ZDHHC17 ZFAND1 ZFP30 ZFP37 ZFP62 ZFP82 ZGRF1 ZMYM1 ZMYM4 ZMYM5 ZNF181 ZNF189 ZNF19 ZNF197 ZNF221 ZNF23 ZNF25 ZNF268 ZNF277 ZNF280C ZNF283 ZNF292 ZNF354A ZNF354C ZNF404 ZNF420 ZNF43 ZNF461 ZNF502 ZNF514 ZNF518A ZNF527 ZNF546 ZNF554 ZNF555 ZNF565 ZNF566 ZNF567 ZNF568 ZNF570 ZNF572 ZNF585A ZNF613 ZNF614 ZNF644 ZNF649 ZNF677 ZNF70 ZNF713 ZNF750 ZNF770 ZNF81 ZNF84 ZNF879 ZNF891 ZP2 ZSCAN30 ZUP1 ZZZ3

Column: 1471-2164-13-250-S2.xls-Wean0vs1-Human_Ensembl_Gene_ID
Genes (262): ABCA1 ACHE ACTG2 ADAM28 ADAMDEC1 ADCY10 ADGRG6 ADGRV1 ADM AGBL4 AICDA AKAP3 ALDH1A1 ANGPT2 ANKEF1 ANKRD26 APOF ARHGAP29 ARHGEF37 ARL5B BATF2 BBS5 BEX5 BGN BICDL2 BMP6 BRDT C3orf52 C4orf50 CACNA2D1 CALCRL CBLIF CBX3 CCDC159 CCDC63 CCDC68 CCKAR CCL2 CCL24 CCN2 CCNB1IP1 CCP110 CD160 CD69 CDH15 CDKL2 CELSR1 CEMIP CENPA CFAP44 CFAP69 CLEC4D CLEC4E CLEC7A CNDP1 COCH COL1A1 COL1A2 CPB2 CXCL5 CXCL8 DCBLD2 DGAT2L6 DIPK1B DIRAS3 DNAL1 DNHD1 DPT DPY19L3 DUSP11 DYRK3 EDIL3 EFCAB8 EIF5A2 ENAM ENKUR EPB42 ESM1 FABP7 FAM217A FBLN5 FBXL22 FGF2 FGFR3 FHDC1 FLNC FOLR1 GATA6 GCOM1 GFPT2 GFRA1 GJB7 GPR141 GPX5 HCRT HECW1 HECW2 HIC1 HPGD HS3ST2 HSPA4L ID1 IGF2 IGSF9B IL23R IL5RA INSL6 IRS1 ISLR ITGA2 JSRP1 KCNAB1 KCNK12 KLHDC1 KLRC1 KLRK1 KMO KRABD4 KRT25 KRT71 KRT72 LIFR LRRTM2 LRTM3 LSMEM1 LUM MALL MARCO MBLAC2 MCMDC2 MEDAG METTL21C MGARP MID1 MME MOXD1 MSI1 MTMR11 MTUS2 MUC15 MUC19 MYADM MYLK MYO18B MYO6 NEB NES NHLH2 NR2F1 NT5E NUDT4 NUF2 NUP54 OIP5 OR2H2 OTUD6B PAX2 PCNX2 PCSK1 PDC PDE3A PEG3 PGAP1 PIP4P2 PKD2 PKD2L2 PLA2G4A PLAT PLD6 PLLP PLPPR5 PLS1 PMP22 POLE2 PPBP PPEF2 PRG4 PRKAG3 PROCR PRUNE2 PSMC6 PTGDS PTGES PTX3 PYROXD2 RAB18 RAB3IL1 RANBP17 RASSF8 REST RGS2 RHBDF1 RNASE1 RNF112 RPGRIP1L RPL17-C18orf32 RPL35A RYR3 SAMD15 SCN11A SERPINB2 SERPINB4 SERPINB8 SETD9 SFR1 SH3BGRL2 SH3TC2 SHE SINHCAF SLAMF8 SLC16A4 SLC22A1 SLC22A13 SLC22A7 SLC24A1 SLC24A5 SLC26A8 SLC5A11 SLC5A7 SLC6A15 SLFNL1 SNAP25 SNCG SNED1 SOX8 SPATA6L SPDYA SPEF2 SPOCK1 SPP1 SRL STEEP1 STRA6 STXBP1 STYK1 SYCP3 TAFA5 TATDN1 TBC1D8B TBX19 TECTB TEDDM1 TIGD7 TLCD2 TLE6 TMEM177 TMEM220 TOP6BL TRIM58 TRPC3 TSHB USP50 VN1R2 VWA5B1 XCL2 YES1 ZNF181 ZNF292 ZNF717 ZNF81 ZNF891 ZP2

Column: 1471-2164-13-250-S2.xls-Wean0vs2-Human_Ensembl_Gene_ID
Genes (269): AADAT ABCA1 ABCC11 ACE ACHE ACKR4 ADCY10 ADM ADRB3 AGBL3 AGBL4 AICDA AKAP3 ALDH1A1 ALPL AMPD1 AMZ1 ANGPTL2 ANKEF1 ANKRD26 APOBEC2 AREG ASB16 ASIC3 ASTN2 ATXN3 BAMBI BBS5 BGN BRDT BRICD5 C1S CACNA2D1 CACNB4 CALY CAMP CCDC141 CCDC18 CCDC42 CCDC70 CCL19 CCNB1IP1 CCSER1 CD200 CD274 CD69 CELA2A CFAP44 CFAP45 CFAP54 CFAP69 CFTR CHRNA2 CLEC3B CLEC4F CNTLN COL12A1 COL1A1 COL1A2 COL3A1 COL5A2 COL6A2 CRTAC1 CTXN3 CUX2 CXCL10 CXCL8 CYP1A2 DCN DENND2A DGAT2L6 DHDH DKK4 DNAH7 DNAL1 DNASE1L3 DNHD1 DPY19L3 DRC3 DUSP4 EDN1 EFEMP1 EFHD1 ENAM EREG ESM1 FAM171B FBXL22 FGF2 FGFR2 FGFR3 FOLR1 FRMD5 FRRS1 FZD3 FZD4 FZD7 GATA6 GBP5 GBP6 GHSR GPRC5B HAAO HECW2 HES6 HEYL HMMR HOOK1 HOXC9 HPGD HSPA6 ICAM5 IGF2 IGFBP3 IGSF10 IL15RA IL1A IL23R IL5RA INSL6 IQCH ISLR ITGA11 ITGA2 KCNA2 KCNAB1 KCNF1 KIAA1586 KMO KPNA7 KRABD4 KRT25 LARP1B LRG1 LRRC23 LRRN3 LRRTM2 LRTM3 LSMEM1 MALL MARCO MASTL MATN2 MBLAC2 MCMDC2 METTL21C MICU3 MME MMP2 MOXD1 MPDZ MPL MTAP MTMR11 MUC15 MYO18B MYO6 MYRFL NEB NID1 NMUR2 NRCAM NRG2 NRIP3 NTN4 OIP5 OLIG2 OOEP OXTR P2RY12 P2RY14 P3H4 PALLD PCDHB14 PCOLCE2 PCSK1 PEAR1 PEG3 PKD2 PKD2L2 PLA2G4A PLCB4 PLEKHG7 PLPPR5 PPEF2 PRELP PROM2 PRUNE2 PSMC6 PTGR2 PTPN14 PTX3 PYROXD2 RAB18 RAB3IP RADX RGS1 RGS11 RHBDF1 RHCG RHOBTB3 RND3 RPGRIP1L RPL35A RPS4X RYR3 SAMD15 SCARA5 SCN11A SELENOI SERPINF1 SEZ6L2 SH3RF2 SHE SHROOM4 SINHCAF SKP1 SLC16A4 SLC1A1 SLC22A13 SLC24A1 SLC24A5 SLC2A13 SLC30A4 SLC38A11 SLC4A1 SLC5A7 SLC6A15 SLC6A2 SLC7A11 SLFNL1 SMAD1 SNCG SNX16 SPACA9 SPARC SPATC1L SPEF1 SRL STOX2 STRA6 STXBP1 STYK1 SV2C TAFA5 TATDN1 TBC1D32 TBX19 TGM1 TIAM2 TIGD7 TMEM220 TNC TRPC3 TRPC6 TSHB TTC39A UBL4B USP44 VEPH1 VIPR1 VN1R2 VWA3A VWA5B1 YES1 ZC2HC1B ZDHHC2 ZNF311 ZSCAN23

Column: 1471-2164-13-250-S2.xls-Wean0vs7-Human_Ensembl_Gene_ID
Genes (316): ABCA1 ABHD10 ACAT1 ADAM21 ADCY8 ADGRG3 ADM ADRB2 AGBL3 AKNAD1 ALAS2 ALDH1A1 ALPL ANKEF1 ANKRD26 ANKRD33 AP3S1 AP4E1 ARHGAP12 ARHGAP6 ARMC1 ARMC8 ASTN2 ATG4C B3GNT7 BLOC1S6 BRINP1 C11orf42 C11orf52 C18orf54 C1S C1orf56 C1orf74 CABYR CALHM6 CARNMT1 CASD1 CASKIN1 CASP8AP2 CATSPERD CCNB1IP1 CD163L1 CD200 CD200R1 CD69 CD80 CDH20 CEP78 CFAP44 CFI CHML CHRNG CLEC1A CLHC1 CLPX CNGA3 COL14A1 COL1A1 COL1A2 COL3A1 CPB2 CPEB1 CUL5 CYP24A1 CYP2S1 CYP8B1 DAB2 DCN DCTN6 DHFR DHX36 DIRAS3 DIS3 DNAH12 DNAH7 DNAJC28 DNAJC9 DNASE1L3 DPY19L3 DRC3 ECHDC3 ECI2 EDNRB EEA1 EFCAB7 ENAM EPHA10 EPM2AIP1 EPN3 ESF1 ESRP2 ETAA1 EXOSC9 FABP6 FAM111A FAM209B FBXL22 FGD5 FNIP1 FOLR1 FOSB FRA10AC1 FZD4 FZD7 GARIN4 GBP4 GCFC2 GCNA GCNT4 GMCL1 GOLGA4 GORAB GPAT3 GPR15 GPR151 GRIN3A GTF2A1 GUF1 HAL HELB HEPACAM2 HNF4A HNRNPDL HTR2B IBTK ID1 IFNG IGSF9B IMPG2 ISLR ITGA11 ITGA2 ITGA9 JAK2 JMY KCNAB1 KCNH8 KCNIP2 KCNS1 KDR KLRK1 KNDC1 LATS1 LIF LIPG LRPPRC LSMEM1 LY6G6C LY75 LYSMD3 MAP3K7 MAP4K3 MAP6D1 MARCHF7 MATR3 MBTD1 MCF2L2 MCMDC2 MELK MESP2 MICB MIER3 MMP2 MMUT MN1 MPIG6B MPP7 MPZL3 MSANTD4 MTERF2 MYADM MYNN MYO18B NAA15 NAA25 NDRG2 NEB NEDD1 NINJ2 NIPA1 NR1I3 NRL NT5E NUDT15 NUFIP2 NUP43 ODF2L ORMDL1 PCM1 PCNX4 PDE5A PDE6C PDIK1L PDLIM1 PDZK1IP1 PEG3 PGAP1 PGM2L1 PHTF2 PIGA PLA2G4F PLEKHA1 PMS1 PPEF2 PPIP5K2 PSD2 PTPRF PTX3 RAB20 RADX RANBP17 RAPGEF4 RBM7 REV3L RFX2 RGS1 RGS2 RIOK2 RNF139 RPE65 RPH3A RPL35A SAG SASS6 SBNO1 SCAPER SCIN SCN11A SCN1B SELENOI SERINC1 SERPINF1 SHANK2 SHE SHOC1 SHPRH SHROOM4 SLC16A4 SLC22A13 SLC25A36 SLC6A2 SLCO3A1 SLFN12 SNAP25 SNX16 SOCS6 SPARC SPDYA SPRY4 SRFBP1 SRL ST8SIA4 STRA6 STXBP3 STXBP5L STYK1 SUZ12 SV2C SYNC SYT5 TAC3 TAF1A TAF5 TAF7L TAGLN TAL1 TANK TBC1D15 TBX19 TGM1 THAP6 TIMP4 TLDC2 TLX2 TMEM168 TMEM178A TMEM198 TMEM220 TMEM53 TMEM68 TP53BP2 TRIM23 TRMT11 TRPC5 TSHB TSPAN7 TTLL11 TULP3 TXNDC9 UBA6 UBN2 UBXN2A USP13 UTS2 VPS45 WASHC4 WDR75 YES1 YTHDC2 ZAR1L ZBTB6 ZIK1 ZMYM5 ZNF214 ZNF280C ZNF292 ZNF311 ZNF32 ZNF527 ZNF565 ZNF566 ZNF649 ZNF70 ZP2 ZP3 ZZZ3

Column: 1471-2164-13-250-S2.xls-Con0vs1-Human_Ensembl_Gene_ID
Genes (84): AADAT AK9 ALDH1A1 ANKRD31 AQP1 C9orf85 CA11 CAMP CAND2 CATSPER4 CBX3 CCDC68 CERCAM CNTD1 COL3A1 CPED1 CPXM1 CRMP1 CRTAC1 DACT2 DCN DEGS2 DGLUCY DMRT2 DSCAML1 ENHO FN3K GFPT2 GLIS3 GNG12 GP1BA GPR135 GPRIN1 GRIK3 HS6ST3 ICAM5 IGFBP6 IL13 IL1A IRAG1 KIAA1614 KIF20B KRT19 LUM LYNX1 MEP1B METTL21C MMP2 MSANTD1 MYO7A NCKAP1 NLRP5 NRTN OLIG1 OLIG2 PDE6G PDGFRB PLAT PLS1 PODXL PPIL6 PRELP PROC RAB3IL1 RIMKLA SAMD11 SERPINA1 SFTPB SH2D6 SLC13A4 SLC35D3 SPATA45 STOML3 TMEM100 TNFRSF11A TRIM31 TRIM58 TSPAN11 TXN2 UNC93A VSTM4 WNT5B WNT8B ZNF43

Column: 1471-2164-13-250-S2.xls-Con0vs2-Human_Ensembl_Gene_ID
Genes (162): AADAT ABCA13 ABCC2 ABCC8 ACKR2 ACKR4 ADAM21 AGBL4 AHRR AIF1L AKAP19 ALDH1A1 ALPL ANKUB1 ANPEP APOE ARHGAP44 ARL13A ART5 BRMS1L C3AR1 C9orf85 CAGE1 CALY CAMP CARMIL3 CCL22 CCT6B CDKL2 CEMIP CENPU CFAP96 CLEC10A CNGA3 CNKSR3 CNTFR CNTLN COL5A2 CPNE2 CRABP2 CRMP1 CRTAC1 CRYAB CTLA4 CTXN3 CYP39A1 DCN DENND2A DIRAS3 DNAH3 DNAJC12 DNAL1 DNASE1L3 EFCAB7 EFHD1 ENHO EXOC3L4 FAHD1 FAM228B FAU FBN1 FGF13 FKBP10 FREY1 FRMD7 GCNT4 GFPT2 GLP1R GMFB GNRH1 GPR52 GPX6 HEYL HS6ST3 ISL2 KIAA0825 KIAA1614 KRT25 KRT27 KRT71 LIPT1 LRRC17 LRRC34 MAMDC2 MGAT3 MISO1 MYLK3 MYO16 MYO1H NCKAP1 NINJ2 NMUR2 NOXO1 NUF2 OBSCN ODAD4 OIP5 OLFML2B OLIG1 OTUD6B PACRGL PADI3 PDGFRB PDK4 PEG3 PGAP1 PLA2G2D PLA2G4F POGLUT3 POU4F1 PPIL6 PPP1R9A PRICKLE2 PROC PRR9 PRRX2 PTPN14 QPRT RAB3C RAB3IL1 RASL10A RHBDL1 RNF112 RNF175 RNF183 RPL10L RYR3 SAMD15 SCNN1G SFRP2 SGMS2 SH2D6 SHBG SLC16A9 SLC24A2 SLC38A4 SLC6A2 SNX16 SNX4 SPOCK1 SPP1 STARD6 STOML3 STXBP1 SULT6B1 SV2C TDRD6 TFAP2C TFF2 TGM7 THY1 TMEM132B TSPAN11 TTC23L UNC93A VSTM4 ZBED8 ZC3H12B ZNF214 ZNF684 ZNF750 ZNF782

Column: 1471-2164-13-250-S2.xls-Con0vs7-Human_Ensembl_Gene_ID
Genes (1045): A2ML1 AASDH ABCA13 ABCC2 ABCG2 ABCG4 ABHD17B ABHD18 ABRAXAS1 ACADM ACKR4 ACOT11 ACSL3 ACSM3 ACTL8 ACTR2 ACTR6 ADAM10 ADAMTS17 ADGRG6 ADGRV1 ADM AFG1L AFG2A AGL AHRR AIF1L AKAP19 AKAP7 ALDH1A1 ALG6 ALMS1 ALPK1 AMN1 ANGPTL7 ANKEF1 ANKMY2 ANKRD22 ANKRD50 ANXA13 ANXA9 AP1S2 AP3M1 AP5M1 APAF1 APCDD1 APOL2 APOO APPBP2 APPL1 AQP9 AQR ARAP2 ARFIP1 ARHGAP5 ARHGEF12 ARL15 ARL5B ARMCX3 ARRDC3 ARSK ASB16 ASB2 ASB4 ASCC3 ASPM ASZ1 ATAD1 ATAD2B ATAD5 ATCAY ATG4C ATL2 ATP10B ATP11B ATP11C ATP13A3 ATP2C1 ATP5MG ATP6V1D ATP8A1 ATP8B3 ATP8B4 ATR AZIN2 B3GNT2 BARD1 BBS10 BBS12 BBS5 BCAR1 BCO2 BEND6 BEX5 BKGD BLOC1S6 BMI1 BRCA1 BRIP1 BRMS1L BTAF1 BTLA BUB1B C1orf50 C2CD5 C2orf69 C3AR1 C3orf18 C3orf38 C5orf22 C5orf34 C9orf72 C9orf85 CA11 CAB39L CADPS2 CALCRL CALY CAMP CAND1 CAPN6 CASD1 CATSPER4 CAV2 CCDC110 CCDC146 CCDC150 CCDC184 CCDC191 CCDC30 CCDC34 CCL22 CCNB1 CCNB1IP1 CCNC CCNE2 CCNG1 CCNG2 CCNJ CCNT1 CCP110 CCSER1 CCT6A CD274 CD2AP CDC25C CDC37L1 CDC40 CDC42BPA CDC7 CDCA2 CDH26 CDK1 CDK18 CDK7 CDKAL1 CDKL1 CDKL2 CDKL4 CDKN1C CDKN2AIP CEACAM19 CEBPE CELA2A CEMIP CENPF CENPI CENPL CENPQ CENPU CEP128 CEP152 CEP192 CEP295 CEP55 CEP70 CEP76 CEPT1 CERT1 CES2 CETN3 CFAP69 CFAP91 CFI CFTR CGAS CGRRF1 CHD1 CHM CHML CHMP2B CHRM1 CHRNB4 CHRNG CIP2A CITED4 CKAP2L CLDN3 CLEC4A CLPX CLSPN CLU CMYA5 CNTFR CNTN3 COG5 COG6 COL10A1 COL1A1 COMMD8 COPB1 COQ3 CP CPED1 CPM CPNE2 CPSF2 CRABP2 CRACDL CRMP1 CRTAC1 CRYBG3 CRYZ CSNK1G3 CTLA4 CTNNAL1 CTXN1 CUEDC1 CUL2 CWF19L2 CXCL10 CXCL5 CYB5R2 DAAM1 DARS1 DBT DCAF13 DCAF17 DCLRE1A DCN DCUN1D1 DDC DDX10 DDX20 DENND2A DENND2C DENND4A DENND4C DEPDC1 DGKI DHX29 DIS3 DLG1 DLGAP5 DMRT2 DMXL1 DMXL2 DNAH3 DNAI4 DNAJB4 DNAJC12 DNAJC13 DNAJC27 DNAL1 DOCK10 DOCK4 DOCK7 DOP1A DPP8 DPY19L1 DPY19L4 DSCC1 DUS4L DUSP19 DYNLT3 ECHDC1 EEIG2 EEPD1 EFCAB7 EHHADH EIF2AK2 EIF4A2 EIF4E EIF5A2 ELOVL6 ENAM ENHO ENKUR ENPP1 EPB41L5 EPCAM EPHB3 ERCC6L ERGIC2 ERI2 ESCO1 ESCO2 ESD ESM1 ETFA EVC2 EVI2A EXO1 EXO5 EXOC6 FAM110B FAM111B FAM114A2 FAM13B FAM151B FAM171B FAM184A FAM194C FAM199X FAM204A FAM227B FAM228B FAM3B FAM91A1 FANCD2 FANCI FANCL FAR2 FASTKD2 FBN1 FBP1 FCRL4 FER1L6 FGF12 FGFR1 FGFR1OP2 FHIP2A FILIP1 FKTN FMO5 FNBP1L FNIP1 FOLR1 FOS FOSB FOXN2 FRA10AC1 FRMD4B FRS2 FSD1L FXR1 G2E3 GABPB2 GATA1 GATA2 GBP1 GBP2 GBP4 GBP5 GBP6 GCC2 GCNT7 GDF1 GDPD1 GFI1B GGCT GIN1 GLCE GMCL1 GMFB GMNN GNAQ GNB4 GNG12 GNPDA2 GOSR1 GP9 GPN1 GPN3 GPR141 GPR15 GPR155 GPR4 GPR52 GPRC5C GPRIN1 GPX6 GRAMD1C GRIN2C GSTCD GSTM3 GTF2E1 GTF2H3 GTF3C3 GUF1 GXYLT1 GXYLT2 GZMA HACD4 HACE1 HAO1 HAT1 HAUS2 HAUS6 HBB HBS1L HCFC2 HEATR5A HEATR5B HECW2 HELB HERC4 HERC5 HERC6 HHLA2 HID1 HIF3A HMGN4 HNF1A HNRNPLL HPCA HPS5 HS2ST1 HSD17B13 HSD17B7 HSDL2 HSPH1 HTATSF1 HYKK IARS1 IBTK IDE IER3IP1 IFI44 IFI44L IFIH1 IFIT5 IFNG IFT57 IFT74 IFT88 IGF2BP3 IL1A INPP5F INTS2 IPO7 IPO8 ITFG1 ITGA1 ITGAV ITGB3BP ITGB4 ITPR2 JRKL KBTBD11 KBTBD8 KCNA2 KCNC4 KCTD15 KGD4 KIAA0825 KIAA1614 KIF11 KIF15 KIF18A KIF1A KIF4A KIFAP3 KIT KLHDC1 KLHL1 KLHL15 KLHL20 KLHL24 KLHL27 KLHL7 KLHL8 KLHL9 KLK1 KLRC1 KLRD1 KMO KNL1 KNTC1 KPNA5 KRABD4 KRAS KRIT1 KRT23 KYNU LACC1 LACTB2 LAMA4 LAMB1 LARS1 LCA5 LGR4 LIAS LIF LIFR LIN9 LIPM LIPT1 LLPH LONRF1 LPAR6 LRPPRC LRRC17 LRRC40 LRRC63 LRRK2 LRRTM2 LRTM3 LSMEM1 LTN1 LYSMD3 MACIR MAG MAP3K7 MAP4K5 MARVELD2 MATN2 MBTD1 MCF2L2 MCFD2 MCM10 MCM8 MELK METTL18 METTL4 METTL8 MFAP3 MFSD8 MGAT3 MIGA1 MIS12 MIS18BP1 MIXL1 MLH3 MMS22L MN1 MOB4 MON2 MORC3 MOSPD2 MPHOSPH10 MPHOSPH6 MPHOSPH9 MRE11 MRPL47 MS4A14 MSANTD4 MSH2 MSR1 MTF2 MTM1 MYL3 MYO16 MYO9A MYRF MYSM1 MZT1 NAA15 NAA16 NAE1 NAMPT NBEAL1 NCAPG NCBP1 NCKAP1 NCS1 NDC1 NDC80 NEDD1 NEDD4 NEIL3 NEMP1 NEUROD4 NFXL1 NGEF NHLH1 NHSL3 NICOL1 NINJ2 NIP7 NKAPD1 NKAPL NKD1 NLRC4 NMD3 NOC3L NOL8 NOPCHAP1 NOS2 NPAT NPSR1 NR1I2 NR2C1 NRCAM NRIP1 NRN1L NRTN NT5C3A NTF3 NUDCD1 NUDCD2 NUF2 NUFIP2 NUP155 NUP43 NUP54 NUSAP1 ODAD4 ODR4 OLIG2 OLR1 ORC2 ORC4 ORC5 OSBPL11 OSGIN2 OSTM1 OSTN OTUD6B P2RX3 P2RY13 P2RY14 PADI3 PAIP1 PALS1 PALS2 PAPOLG PARD3B PARP14 PARPBP PCDH19 PCDH8 PCK1 PCNX4 PDCD10 PDE6C PDGFRB PDHA2 PDK4 PDLIM1 PDP1 PDZD7 PEX13 PGAP1 PGBD5 PGLYRP1 PGM2L1 PHKB PIANP PIBF1 PIGF PIGK PIK3C3 PIK3CB PKD2 PKN2 PLA2R1 PLCL1 PLIN1 PLK2 PLK4 PLS1 PNMA2 PNPLA8 PNPT1 PODXL2 POGLUT1 POGLUT3 POLI POLK POT1 POU4F1 PPFIBP1 PPHLN1 PPIP5K2 PPP1R9A PPP2R3A PPP2R3C PPP4R2 PRELID3B PREPL PRG3 PRKAA1 PRKAB2 PRKACB PRKAR2B PRKCG PRKRA PRMT9 PROC PRPF38A PRSS8 PRUNE2 PSMC6 PSME4 PSTPIP2 PTBP2 PTGR2 PTPN13 PTPN14 PTPN22 PTPN4 PTPRB PTPRK PUS3 PUS7 PUS7L QRSL1 R3HCC1L RAB18 RAB33B RAB8B RABL3 RAD1 RAD54B RADX RAMP3 RANBP6 RARRES1 RARS1 RASA1 RASGRP3 RASL11B RAX2 RBBP8 RBM43 RBPMS RC3H2 REST RFC1 RHOBTB3 RIC3 RIC8B RICTOR RIGI RINT1 RIOK2 RLF RMDN2 RMI1 RMND1 RNASE10 RNASEL RND3 RNF128 RNF139 RNF146 RNF168 RNMT RORC RPF2 RPGRIP1L RPL17-C18orf32 RPL5 RSAD2 RTKN RTP4 RUFY2 RUMY1 RYR3 SACM1L SAMD11 SAMD3 SAMD8 SAMTOR SAR1B SASH1 SAXO6 SBDS SCARA3 SCFD1 SCLT1 SCML2 SCN3A SCOC SCYL2 SDAD1 SEC23A SEC24A SELE SELENOI SEMA3F SENP1 SENP7 SEPSECS SERINC1 SESTD1 SETDB2 SGK3 SH2D6 SHCBP1 SIGLEC1 SINHCAF SIRT1 SKIC3 SLC10A7 SLC16A10 SLC16A2 SLC16A9 SLC18A1 SLC24A2 SLC24A5 SLC25A27 SLC26A2 SLC29A4 SLC30A6 SLC30A9 SLC35A1 SLC35A3 SLC35F5 SLC38A4 SLC38A6 SLC39A10 SLC39A8 SLC3A1 SLC52A3 SLF2 SLFN13 SMAD9 SMARCA1 SMARCAD1 SMC2 SMPD3 SNAI1 SNAI3 SNCB SNCG SNRPD1 SNX13 SNX14 SNX16 SOCS4 SOCS5 SP4 SP6 SPA17 SPAG16 SPAG4 SPC25 SPDL1 SPNS2 SPOCD1 SPOPL SPPL2A SPTLC1 SREK1IP1 SRFBP1 SRMS ST8SIA5 STAM2 STAP1 STAP2 STIL STK3 STOML3 STX17 STXBP3 SUCO SUGCT SULT1C2 SULT6B1 SYCP2 SYN3 SYT4 TAF13 TAF1A TAF5 TAOK1 TBC1D12 TBC1D15 TBC1D32 TBC1D8B TBCEL TBCK TBK1 TDG TDP2 TDRD6 TEC TEFM TFAP2C TFEC TFF2 TGFBR1 TGM2 THAP12 THOC1 TINAGL1 TKTL2 TLR10 TLR3 TLR7 TM6SF2 TMC1 TMED5 TMED6 TMEM126B TMEM132E TMEM161B TMEM168 TMEM170A TMEM176B TMEM267 TMEM41B TMEM52 TMEM67 TMEM87A TMTC1 TMX3 TNC TNFAIP6 TNFRSF9 TNFSF10 TNPO1 TOGARAM1 TOP2A TOP6BL TOR1AIP1 TP53INP2 TRAPPC13 TRAPPC2 TRAPPC6B TRAT1 TRIM23 TRIM5 TRIM59 TRIP11 TRMT10C TRMT13 TTC27 TTC33 TTK TUBD1 TWF1 TXNDC16 TXNDC9 TYW3 UBA6 UBE3A UBR1 UBR2 UBXN2A UBXN2B UGGT1 UHMK1 UPF3B UPRT UQCRC2 USP1 USP13 USP25 USP37 USP47 USP8 USPL1 UTP15 UTP20 UTP6 VAV3 VCPIP1 VIRMA VPS45 VPS50 VPS8 VSTM4 VWF WASHC4 WDHD1 WDR12 WDR19 WDR3 WDR43 WDR47 WDR5B WDR75 WDR76 WDSUB1 XPO1 XRCC4 YTHDC2 ZBED5 ZBED8 ZBTB25 ZBTB26 ZBTB35 ZBTB41 ZBTB6 ZC2HC1A ZC3H15 ZCCHC10 ZCCHC9 ZDHHC2 ZFAND1 ZFP30 ZFYVE16 ZFYVE9 ZMPSTE24 ZMYM1 ZMYM4 ZMYM5 ZMYND10 ZNF106 ZNF175 ZNF181 ZNF189 ZNF19 ZNF197 ZNF277 ZNF280C ZNF283 ZNF292 ZNF320 ZNF354A ZNF354C ZNF420 ZNF43 ZNF461 ZNF502 ZNF518A ZNF527 ZNF546 ZNF548 ZNF554 ZNF558 ZNF565 ZNF566 ZNF570 ZNF572 ZNF585A ZNF596 ZNF613 ZNF614 ZNF624 ZNF677 ZNF70 ZNF713 ZNF75A ZNF775 ZNF84 ZNF879 ZNG1C ZRANB3 ZSCAN16 ZUP1 ZZZ3
